Paper: PMC9261316
Source: Rummagene, which extracts columns of genes from supplementary tables. Genes are given as human symbols even where the study used another organism, and not in the table's order.

Column: DataSheet3.xlsx-Supp_Table_4-Unnamed_7
Caption: Click here for additional data file
Genes (25): DENND4A GRIP1 IL6ST ITIH2 KCNK2 KIF3C KIF5A LGSN MRPL42 NAV3 NFASC NTRK2 OR1G1 OR5B3 PCDH10 PCDHAC1 RFESD ROBO3 RTN3 RWDD2B TMEM132B UBE2U ZDHHC20 ZEB2 ZSCAN16
